Source: Rummagene, which extracts columns of genes from supplementary tables. Genes are given as human symbols even where the study used another organism, and not in the table's order.

Genes (50): ABCC8, AK2, APC, ATXN1, ATXN2, BCL6B, CELF3, CPS1, DENND4B, ETV5, FBN2, FIP1L1, FOXJ2, FRMPD3, GIGYF2, HOXD9, IRS2, KAT6B, KMT2C, LRRC37A, LRRC37A2, MAFA, MAML2, MAML3, MED15, MEF2A, MLLT1, MSH3, NCOA3, NCOR2, NF1, NOTCH4, NRBF2, OLIG1, PDE4DIP, PHLDA1, POM121, RAI1, RGPD3, RGPD8, RUNX2, SCAF4, SDHA, SGK1, TENT5B, THAP11, TP53, U2AF1, USP32, ZNF384
Column: NIHMS1528859-supplement-2.xlsx-filtered_variants-ANN_GENE
Caption: in 51 cancer-related genes, including TP53 and APC as previously reported in GEJ cancer16 (**Supplemental Table 2**)

Paper: PMC6920545
